Paper: PMC11266762
Source: Rummagene, which extracts columns of genes from supplementary tables. Genes are given as human symbols even where the study used another organism, and not in the table's order.

Column: 2153-8174-23-7-229-s1.xlsx-Case_vs_Control-Gene_Name
Genes (251): A1BG A2M ACTA1 ACTB ACTN1 AFM AGT ALB ALDOA ALDOB ALX4 AMACR AMBP ANG ANPEP APCS APMAP APOA1 APOA2 APOA4 APOB APOC1 APOC3 APOD APOE APOF APOL1 APOM ARR3 ATP1A1 ATRN BRME1 BTD C18orf63 C1R C1RL C1S C2 C3 C4A C4B C4BPA C4BPB C5 C6 C7 C8A C8B C8G C9 CA1 CA2 CALR CD44 CD5L CETP CFH CFHR1 CFHR2 CFHR3 CFHR4 CFI CFL1 CFP CHD7 CLEC3B COL18A1 COL6A3 COLEC10 COLEC11 COMP CORO1A CP CPB2 CPN1 CPN2 CRISP3 CRP CSF2RB CST3 DBH DDX55 DEFA1 EEF1A1 EFEMP1 ENO1 ERN1 F10 F11 F12 F13A1 F13B F2 F5 FBLN1 FBLN5 FCGBP FCN3 FERMT3 FETUB FGA FGB FGG FLNA FN1 FOXA1 FTO GALE GAPDH GC GP1BA GPLD1 GPX3 HABP2 HBA2 HBB HBD HGFAC HLA-A HP HPR HPX HRG HSP90B1 HSPA5 HSPA8 HSPG2 IGFALS IGFBP2 IGFBP3 IGFBP6 IGL IGLL1 INO80D ITGA2B ITGB3 ITIH2 ITIH3 ITIH4 JCHAIN KLKB1 KNG1 KRT1 KRT10 KRT16 KRT2 KRT6B KRT81 KRT9 L1TD1 LAMB2 LBP LCP1 LDHA LDHB LGALS3BP LOC102723407 LOC102724971 LPA LRG1 LRP1 LYVE1 LYZ MAN1A1 MASP1 MASP2 MBL2 MCAM MCTS2 MST1 MYH9 MYL6 NEO1 ORM1 ORM2 PARVB PCOLCE PCSK9 PCYOX1 PF4V1 PFN1 PGLYRP2 PKM PLEK PLG PLTP PMEL PON1 PON3 POSTN PPBP PRDX1 PRG4 PROS1 PROZ PRSS1 PRSS3 PSTPIP2 PTGDS QSOX1 RAB30 RAP1B RBP4 RCOR1 RELN RIMS2 RPL11 SAA2-SAA4 SELENOP SERPINA1 SERPINA10 SERPINA3 SERPINA4 SERPINA5 SERPINC1 SERPIND1 SERPINF2 SERPING1 SHBG SLC45A1 SNX14 SPATA16 SPP2 SPTLC2 ST8SIA3 TF TFRC TGFBI THBS1 TLN1 TMEM38A TNC TNXB TPI1 TPM4 TRPS1 TTLL12 TTN TUBA1A TUBA4A TUBB1 VASN VCAM1 VCL VTN VWF YWHAQ YWHAZ ZGRF1 ZNF814 ZYX

Column: 2153-8174-23-7-229-s1.xlsx-Case_vs_Control-PG_Genes
Genes (193): A2M ACTA1 ACTN1 AFM ALB ALDOB ALX4 AMBP APMAP APOA1 APOA2 APOA4 APOB APOC1 APOC3 APOD APOE APOF APOL1 APOM ARR3 ATP1A1 ATRN BRME1 BTD C18orf63 C1RL C1S C2 C4A C4B C4BPA C4BPB C5 C6 C7 C8A C8G C9 CD5L CETP CFH CFHR1 CFHR2 CFHR3 CFHR4 CFI CFP CLEC3B COL18A1 COL6A3 COLEC10 COLEC11 COMP CP CPB2 CPN1 CPN2 CRISP3 CRP CSF2RB DBH ERN1 F10 F11 F12 F13A1 F13B F2 F5 FBLN1 FBLN5 FCGBP FCN3 FERMT3 FETUB FGA FGG FLNA FN1 FOXA1 GC GP1BA GPLD1 GPX3 HABP2 HBA2 HBB HBD HGFAC HLA-A HP HPR HPX HRG HSPG2 IGFALS IGFBP2 IGFBP3 IGFBP6 IGL IGLL1 INO80D ITGA2B ITIH2 ITIH3 ITIH4 JCHAIN KLKB1 KNG1 KRT1 KRT10 KRT16 KRT2 KRT6B KRT9 L1TD1 LAMB2 LBP LDHB LGALS3BP LOC102723407 LOC102724971 LPA LRG1 LRP1 LYZ MAN1A1 MASP1 MASP2 MBL2 MYH9 MYL6 NEO1 ORM2 PARVB PCOLCE PCSK9 PCYOX1 PF4V1 PGLYRP2 PLEK PLG PLTP PMEL PON1 PON3 PPBP PRG4 PROS1 PROZ PRSS1 PRSS3 PSTPIP2 PTGDS RAB30 RAP1B RBP4 RCOR1 RELN RIMS2 SAA2-SAA4 SELENOP SERPINA1 SERPINA10 SERPINA5 SERPIND1 SERPINF2 SERPING1 SHBG SLC45A1 SNX14 SPP2 TF TFRC TGFBI THBS1 TLN1 TMEM38A TNXB TRPS1 TTN TUBA1A TUBA4A TUBB1 VASN VTN VWF YWHAQ YWHAZ ZGRF1 ZNF814 ZYX
